Gene lists read by software from the paper's tables and supplementary files (Rummagene). Names were converted to human gene symbols, whatever the organism studied; row order is not kept.

Genes (5): ANOS1, PLAT, PDGFD, YOD1, HGFAC
Column: v1.xml-Table_5-PFSname; 13040_2026_574_MOESM1_ESM.pdf-0-PFS_name

Paper: PMC13579904
